Paper: PMC11506304
Gene lists read by software from the paper's tables and supplementary files (Rummagene). Names were converted to human gene symbols, whatever the organism studied; row order is not kept.

Column: cells-13-01715.nxml-Table_2-Gene
Genes (6): ATF4, CEBPD, DDIT3, GAPDH, HMOX1, MT-CO2
